Paper: PMC12844128
Source: Rummagene, which extracts columns of genes from supplementary tables. Genes are given as human symbols even where the study used another organism, and not in the table's order.

Column: molecules-31-00366.nxml-Table_2-Gene_Name
Genes (5): GRIA2, GRIN2B, GABRA2, DRD4, HTR1A
